Source: Rummagene, which extracts columns of genes from supplementary tables. Genes are given as human symbols even where the study used another organism, and not in the table's order.

Genes (10): LY86, LY96, SP2, SP3, SP4, SP5, SP6, SP7, SP8, TH
Column: nph0201-1440-SD2.doc-5-Populations
Caption: Characteristics of the 10 microsatellites used for Magnaporthe oryzae genotypingTable S2 Unbiased gene diversity and number of private alleles in random subsamples performed in 46 Magnaporthe oryzae worldwide populationsTable S3 Gene diversity and mean number of private alleles in subsamples of Magnaporthe oryzae individuals from the same genetic cluster in AsiaTable S4 Information on Magnaporthe oryzae multilocus genotypes repeated within populations and shared between populationsTable S5 Distribution of Magnaporthe oryzae individuals in clusters according to the type of rice culture

Paper: PMC4265293
